Paper: PMC8983124
Gene lists read by software from the paper's tables and supplementary files (Rummagene). Names were converted to human gene symbols, whatever the organism studied; row order is not kept.

Column: jciinsight-7-143004-s045.xlsx-Supplemental_Table_6-Unnamed_2
Caption: Supplemental table 6
Genes (178): A1BG A2M A2ML1 ACTB ADIPOQ AHSG ALB ALDH1A1 ALDOA AMBP ANK1 ANKRD24 ANXA1 ANXA2 ANXA5 APCS APOA1 APOA4 APOB APOC2 APOE APOH ARPC4 ATP5F1A AZGP1 BLVRB BPGM BPIFB1 C1QC C2 C3 C4A C4BPA C5 C6 C7 C8A C8B C8G C9 CA1 CA2 CALM1 CALR CAMP CAPS CD44 CFB CFH CFL1 CLCA1 CLU COTL1 CP CTSG DMBT1 DSG1 EEF1A1 EEF2 ELANE ENO1 EZR F13A1 F2 FABP4 FCGBP FGA FGB FGG FN1 FTH1 FTL GAPDH GC GLRX GP2 GPI GPLD1 GPX1 GSN GSTP1 H1-0 H2BC18 HBB HNRNPA2B1 HP HPX HSP90AA1 HSP90AB1 HSPA8 ICAM1 IDH1 ITIH1 ITIH2 ITIH3 ITIH4 JCHAIN KNG1 KRT1 KRT10 KRT13 KRT14 KRT16 KRT2 KRT5 KRT6A KRT8 LCP1 LGALS1 LGALS3BP LPO LTF LYZ MDH1 MLF1 MPO MUC5AC MUC5B MYH9 MYL6 NAPSA OLFM4 PARK7 PEBP1 PFN1 PGAM1 PGD PGK1 PIGR PKM PLG PON1 PPIA PRDX1 PRDX2 PRDX6 PTMA RAC2 RBP4 S100A8 S100A9 S100P SCGB1A1 SCGB3A1 SEC14L3 SELENBP1 SERPINA1 SERPINA5 SERPINC1 SERPIND1 SERPINF2 SERPING1 SFTPA1 SFTPB SFTPD SLC4A1 SMPDL3A SOD1 SPTB SUSD2 TAGLN2 TALDO1 TF TKT TPI1 TTR TUBA1B TUBB4A TUBB4B TXN VCP VIM VMO1 VTN WFDC2 YWHAB YWHAE YWHAZ
